Paper: PMC4218815
Source: Rummagene, which extracts columns of genes from supplementary tables. Genes are given as human symbols even where the study used another organism, and not in the table's order.

Column: pone.0111783.s008.xls-Sheet1-Unnamed_3; pone.0111783.s008.xls-Sheet1-Unnamed_11
Caption: designed and synthesized by NanoString nCounter technologies to match the Affymetrix probe target region (**Table S1**)  NanoString Codeset Details. (XLS)  Click here for additional data file
Genes (44): ACTN1, ADAM19, BUB3, CCN4, CCNA2, CD44, CDC20, CDC25A, CDCA3, CDH20, CDK1, CHI3L1, CTNNA1, DMTF1, EFEMP1, EIF3B, EPHA4, EZR, HLA-G, IGFBP3, ITGA6, LEF1, MED9, MELK, OLIG2, PAM, PARD3, PDGFA, PFN2, PLAAT4, PLXNA1, PLXNA4, POLD2, PTPRZ1, PTX3, RANBP10, RB1CC1, RBBP8, RELA, ROBO2, S100A11, SOX12, STAT3, ZMAT3
